Source: Rummagene, which extracts columns of genes from supplementary tables. Genes are given as human symbols even where the study used another organism, and not in the table's order.

Genes (9): PLPP2, S1PR2, ITGAX, SPHK2, PLPP3, PLPP1, SPHK1, SGPP1, S1PR1
Column: DataSheet1.docx-0-Gene_symbol
Caption: Click here for additional data file

Genes (5): S1PR1, S1PR5, S1PR3, S1PR4, S1PR2
Column: DataSheet1.docx-2-Gene
Caption: Click here for additional data file

Paper: PMC8255376
